Paper: PMC5666320
Source: Rummagene, which extracts columns of genes from supplementary tables. Genes are given as human symbols even where the study used another organism, and not in the table's order.

Column: onc2017202x3.xlsx-Supplementary_Table_3-syms
Caption: Click here for additional data file
Genes (15): AP1AR CCN1 CCN2 CDC14A EGR3 FILIP1L G3BP1 GLIPR1 ID1 LIN9 MAP9 PRIM2 SCAF11 TAGLN WDR17

Column: onc2017202x2.xlsx-Supplementary_Table_2-Gene_Symbol
Caption: Click here for additional data file
Genes (36): ANAPC5 ARC ATF3 BHLHE40 C11orf96 CCN1 CCN2 DUSP1 DUSP5 EGR1 EGR2 EGR3 EGR4 EIF5 FOS FOSB GADD45B HES1 ID1 IER2 JUN JUNB KATNBL1 KLF10 KLF2 KLF4 KRTAP4-7 KRTAP4-9 NR4A1 NR4A3 PTGS2 RHOB SERPINE1 SERTAD1 SOCS3 ZFP36
